Paper: PMC12697342 (part 3 of 9)
Source: Rummagene, which extracts columns of genes from supplementary tables. Genes are given as human symbols even where the study used another organism, and not in the table's order.

Column: jem_20250471_tables3.xlsx-ileal_GALT_4_FDC-Gene
Genes (982): A2M, ABCA3, ABCC3, ABHD17C, ABRACL, ACKR1, ACP5, ACTA2, ACTB, ACTN1, ADAM10, ADAM12, ADAM22, ADAM28, ADAMDEC1, ADAMTS1, ADAMTS9, ADD3, ADGRG2, ADGRL3, ADH1B, ADI1, ADIRF, ADM, ADM2, ADRA2A, AEBP1, AFDN, AGPAT3, AGTRAP, AHNAK, AIF1, AKAP12, AKAP13, AKIRIN2, AKR1C1, ALDH9A1, ALDOA, ALOX5, ALPK2, ANAPC16, ANGPT1, ANGPTL1, ANGPTL2, ANKRD29, ANO9, ANTKMT, ANXA7, AP2S1, APCDD1, APLP2, APOC1, APOD, APOE, APPL1, APRT, ARGLU1, ARHGAP15, ARHGAP26, ARHGAP29, ARHGAP6, ARHGDIB, ARHGEF10, ARID5B, ARL1, ARL6IP5, ARLN, ARPC1B, ARPC2, ARPC3, ARRDC3, ARRDC4, ART4, ASPN, ATF3, ATF5, ATOX1, ATP2B1, ATP5F1E, ATP5MK, ATP6V0E2, AXL, BCAT2, BCL2A1, BCL2L11, BGN, BHLHE40, BIN1, BLOC1S2, BMP2K, BMP4, BMP5, BTG1, BTG2, BTN2A2, C11orf96, C12orf57, C1QBP, C1QL1, C1QTNF1, C1QTNF3, C1R, C1S, C1orf21, C5orf15, C7, CABIN1, CACNA2D3, CADM3, CALD1, CALHM6, CALM2, CAMLG, CAPG, CAPN6, CAPNS1, CASK, CAV1, CAVIN1, CBX6, CCDC28B, CCDC68, CCDC80, CCDC85B, CCL11, CCL19, CCL2, CCL21, CCN1, CCN2, CCND2, CCNL1, CCT5, CCT6A, CD14, CD24, CD320, CD40, CD55, CD68, CD81, CD82, CD9, CDC42EP1, CDC42EP3, CDC42EP4, CDC42EP5, CDC50A, CDKN1A, CDX1, CEBPB, CEBPD, CEP131, CFB, CFD, CFH, CFHR1, CFL1, CFLAR, CFP, CHI3L2, CHMP4A, CHN1, CHPT1, CHRNA3, CISD1, CITED2, CITED4, CKB, CLIC2, CLINT1, CLN5, CLPTM1, CLU, CMTM6, CNBP, CNP, CNR1, CNTN4, COL12A1, COL14A1, COL1A1, COL1A2, COL3A1, COL4A4, COL5A2, COL6A1, COL6A2, COL6A3, COMMD3, COPZ1, COQ8A, COTL1, COX11, COX17, COX5A, CP, CPED1, CR1, CR1L, CR2, CREG1, CRIP1, CRIP2, CRISPLD2, CRYAB, CSF1, CSF2RB, CSKMT, CSRNP1, CSRP1, CSRP2, CST6, CSTA, CTDSPL, CTHRC1, CTSC, CTSH, CTSS, CTSZ, CTTN, CXCL12, CXCL13, CXCL2, CYBA, CYBRD1, CYGB, CYP1B1, CYSTM1, DAB2, DAP3, DAPP1, DBI, DCAF13, DCBLD2, DCN, DDAH2, DDIT3, DDIT4, DDOST, DEGS1, DEPP1, DERL1, DHRS4L2, DIAPH2, DKK3, DNAJA1, DNAJB1, DNAJC10, DNAJC21, DNAJC7, DNASE2, DNPH1, DPEP1, DPP9, DPT, DRAM2, DSC2, DSP, DSTN, DUSP1, DYNLT1, DZIP1, ECM1, ECRG4, EDN1, EDNRB, EEF1D, EFEMP1, EFHD2, EFNB2, EGLN1, EGR1, EHD1, EHD2, EIF1, EIF3E, EIF4A2, EIF4B, EIF5A, ELK3, ELN, EMP2, EMP3, ENO1, ENPP2, EPAS1, EPB41L2, EPHA3, EPHB2, EPHX2, ERICH1, ERP29, ETHE1, EVL, EXOC3L4, EZR, F10, F2R, FABP4, FADS1, FADS2, FAIM2, FAM107A, FAM114A1, FAM13C, FAM162A, FAM174C, FAM20A, FAM20C, FBLIM1, FBLN1, FBLN5, FBXW5, FCHO1, FDCSP, FDFT1, FDPS, FEZ1, FGF7, FGFR4, FHL1, FHL2, FIBIN, FJX1, FKBP1A, FKBP2, FLNA, FLOT1, FLT3LG, FMNL2, FOS, FOSB, FRZB, FTL, FXYD1, FXYD6, FYB1, G0S2, GADD45B, GADD45G, GAS1, GASK1B, GBP1, GBP2, GBP4, GCNT1, GEM, GJA4, GLI3, GLT8D2, GLUL, GNAI2, GNAS, GNG11, GNG2, GOSR1, GP1BA, GPC6, GPR137, GPX1, GPX3, GPX4, GREM1, GRK5, GSN, GSTM3, GSTM5, GSTP1, GUCY1A1, GUCY1A2, GYPC, H1-0, H2AJ, H2AZ1, H3-3B, HACD3, HAPLN3, HCK, HERPUD1, HEXIM1, HIF1A, HINT1, HIPK2, HLA-A, HLA-C, HLA-DMA, HLA-DRA, HLA-DRB1, HLA-E, HMCN1, HMGN1, HMGN3, HOPX, HPCAL1, HPGD, HS3ST3A1, HSBP1, HSD3B7, HSP90B1, HSPA1A, HSPA1B, HSPB1, ICA1, ICAM2, ID2, ID4, IDI1, IER2, IER3, IER5, IFITM1, IFITM2, IFITM3, IFNGR1, IFNGR2, IGF1, IGFBP2, IGFBP4, IGFBP5, IGFBP6, IGFBP7, IL11RA, IL27RA, IL2RG, IL32, IL34, IL3RA, IL4I1, IL4R, IL6ST, IMP3, INPP4A, INTS6, IRF1, ISCU, ISOC1, ITGA6, ITGA8, ITGAM, ITGAV, ITGB2, ITGB4, ITIH5, ITM2C, ITPR2, JAK1, JAK2, JAM2, JUN, JUNB, KANK2, KCNK13, KEL, KIAA1217, KITLG, KLF10, KLF13, KLF15, KLF2, KLF4, KLF9, KTN1, LAMA3, LAMA4, LAMB3, LAMC1, LAP3, LAPTM4A, LAYN, LBH, LGALS1, LGALS9, LGI2, LHFPL6, LIFR, LITAF, LMF1, LMNA, LRP1, LRRFIP1, LRRN3, LSAMP, LSM2, LSR, LTBP1, LTBP2, LTBP4, LTF, LUC7L3, LUM, LXN, LY96, MACROH2A2, MADCAM1, MAFF, MAOB, MAP1LC3A, MARCKS, MARCKSL1, MASP1, MATN2, MCL1, MDH1, MFAP2, MFAP4, MFGE8, MGP, MID1IP1, MITF, MLF1, MMD, MMP14, MMP19, MMP2, MMP7, MNDA, MPC2, MPV17L2, MPZL1, MRGPRF, MRPL52, MSMO1, MSN, MSRB3, MT-CO2, MT-ND1, MT-ND3, MT-ND4L, MT1E, MT1M, MT1X, MTHFS, MTSS1, MVD, MXRA7, MXRA8, MYBPC2, MYC, MYDGF, MYH11, MYL9, MYLIP, MYO1B, MYO6, NAA38, NAXE, NBL1, NCEH1, NCS1, NDRG2, NDUFA3, NDUFA7, NDUFB1, NECAP2, NECTIN2, NEK6, NEXN, NFE2L1, NFE2L3, NFKBIE, NFKBIZ, NFYB, NGFR, NHERF2, NICOL1, NID1, NME1, NOP53, NPAS1, NPB, NPC2, NPDC1, NPNT, NPPC, NR2F1, NR4A1, NRIP1, NT5DC1, NT5DC2, NTAN1, NTPCR, NUB1, NUCKS1, NUDT22, NUDT4, NXN, NXPE3, OAZ1, ODC1, OGFRL1, OLFM1, OLFML1, OLFML2B, OLFML3, OSBPL1A, OSBPL8, OSTM1, OTULIN, P4HB, PABPN1, PACSIN2, PAPLN, PAPSS1, PAPSS2, PARK7, PARM1, PARP1, PCBD1, PCDH18, PCDH7, PCDHAC1, PCNP, PCOLCE2, PDE5A, PDGFRA, PDIA6, PDK4, PDLIM1, PDLIM2, PDLIM4, PDPN, PDZRN3, PEPD, PFKFB3, PFN1, PGF, PGP, PHACTR2, PHC2, PHGDH, PHLDB1, PHLDB2, PID1, PIK3R1, PITPNB, PITPNC1, PKDCC, PKP2, PLAAT4, PLAC9, PLAT, PLAU, PLCB4, PLCD1, PLEK, PLEKHA5, PLEKHF1, PLEKHG1, PLEKHO1, PLGRKT, PLK2, PLPP1, PLSCR1, PLTP, PLXDC1, PMEPA1, PMP22, POGLUT1, POLD1, POLD4, POLR2H, PPA1, PPDPF, PPFIBP2, PPID, PPP1R14A, PPP1R14B, PPP1R15A, PPP1R18, PRKG1, PROCR, PROS1, PRRC2C, PRRX1, PRUNE2, PSAP, PSD3, PSMA5, PSMB3, PSMD1, PSME1, PSME2, PTEN, PTGER1, PTGER2, PTGES2, PTGR1, PTMS, PTPN1, PTPRD, PTPRM, PTTG1IP, PYCARD, QPRT, QSOX1, RAB11A, RAB13, RAB2A, RAB32, RAI14, RALGDS, RAMP1, RAMP2, RAMP3, RAP1B, RARRES1, RARRES2, RASEF, RASGEF1A, RASL11A, RASSF4, RBP1, RBP5, RBPJ, RCAN2, RCL1, RCN1, RDH10, RDX, RECK, RELB, RERG, REV3L, RFTN1, RGMA, RGS10, RGS2, RGS9, RHOB, RHOBTB3, RIGI, RNF145, RNF181, RNF19A, ROBO1, RPL13A, RPL14, RPL21, RPL22L1, RPL23A, RPL27A, RPL31, RPL35A, RPL36AL, RPL7, RPLP0, RPLP2, RPN2, RPS10, RPS11, RPS13, RPS16, RPS19BP1, RPS20, RPS25, RPS27, RPS5, RPS6, RSPO2, RTCB, RTN4, RTN4R, S100A10, S100A11, S100A16, S100A4, S100A6, S1PR3, SAMD11, SAT2, SCARA3, SCARA5, SCARB1, SCG5, SCN7A, SCPEP1, SDC2, SDCBP, SDCCAG8, SDF2L1, SEC11C, SEC61B, SEC61G, SELENOK, SELENOM, SELENOP, SELENOT, SELENOW, SEPTIN10, SEPTIN7, SERP1, SERPINA5, SERPINB1, SERPINB9, SERPINE2, SERPING1, SERTAD1, SEZ6L2, SF3A1, SF3B2, SFT2D1, SGCE, SH3BGRL, SH3BGRL3, SHISA3, SHTN1, SIL1, SIRAL1, SLC1A2, SLC20A1, SLC2A3, SLC2A6, SLC38A2, SLC39A7, SLC40A1, SLCO2B1, SLFN5, SMAD9, SMAP2, SMIM12, SMPDL3A, SMTN, SNAI2, SNAP91, SNX10, SNX18, SOCS3, SOD2, SOD3, SORL1, SOS1, SOX8, SOX9, SPARCL1, SPCS3, SPIB, SPIC, SPON2, SPRY1, SQLE, SRA1, SREBF2, SRGAP1, SRGN, SRPX, SRSF3, SRSF5, SRSF7, SSBP2, SSR3, SSR4, SSX2IP, ST13, ST6GALNAC6, STAP2, STAR, STING1, STK17B, STOM, STRA6, STRAP, STXBP4, STXBP6, SUB1, SYNE1, SYNGR2, SYNM, SYT1, TAC3, TAF10, TAGLN, TALDO1, TANC1, TBX3, TCEAL3, TCEAL7, TCEAL9, TCF21, TCN2, TFPI, TGFBR3, TGM2, THBS1, THY1, TIMM8B, TIMMDC1, TIMP1, TIMP2, TIPE3, TKT, TLCD1, TLE4, TLR4, TM4SF1, TMED10, TMEM119, TMEM123, TMEM132A, TMEM14C, TMEM150C, TMEM158, TMEM163, TMEM178B, TMEM205, TMEM47, TMEM50A, TMEM70, TMEM98, TMSB10, TMSB4X, TNC, TNFAIP2, TNFAIP3, TNFRSF14, TNFRSF9, TNFSF13B, TNIP2, TNS3, TNXB, TOM1L1, TOMM5, TP53I3, TPD52L1, TPM2, TPPP3, TRABD2A, TRADD, TRAF3, TRIB2, TRIM47, TRPA1, TSC22D1, TSC22D3, TSPAN15, TSPAN4, TSPAN8, TTC14, TUBA1A, TUBB2B, TUBB6, TULP4, TWF2, TXNDC17, TXNIP, TYMP, UBB, UBC, UBD, UBE2F, UBL7, UQCC5, UQCRC2, VCAM1, VCAN, VDAC1, VEGFA, VILL, VIM, VWA1, WBP11, WDR45B, WFDC1, WIPI1, WNT2B, WSB1, XKR4, XYLT2, YBX3, YWHAB, YWHAE, ZBTB16, ZEB1, ZFAND6, ZFP36, ZFP36L1, ZFP36L2, ZNF148, ZNF467, ZNF503, ZNF706, ZYX

Column: jem_20250471_tables3.xlsx-ileal_GALT_5_CXCL10-Gene
Genes (379): ABI3BP, ACO1, ACTB, ACTG1, ADAMTS1, ADAR, ADGRE5, AFF1, AK2, ALDH1A1, ANGPTL7, ANKS1A, ANP32E, ANXA11, APOBEC3G, APOL1, APOL2, APOL3, APOL4, APOL6, ARF3, ARL4C, ATAD2B, ATF5, ATP5MC1, ATP6V1F, ATXN7, AZI2, B2M, BACH1, BIRC3, BMP4, BMP5, BOLA3, BST2, BTG2, BTN2A2, BTN3A2, BTN3A3, C1GALT1, CAAP1, CALCOCO2, CALHM6, CAPRIN1, CASP7, CAVIN1, CBR1, CCL19, CCL5, CD38, CD40, CD47, CD74, CD9, CDC42SE2, CDK12, CEP57L1, CFB, CFHR1, CHRDL2, CIITA, CIMAP1B, CLIC4, CLU, CMPK2, COL6A2, CTNNAL1, CTSH, CTSS, CXCL10, CXCL11, CXCL9, CYLD, CYP7B1, DERL1, DHX9, DNAJA1, DNAJC3, DNAJC7, DNM1L, DNPEP, DOCK10, DOP1A, DRAM1, DRAP1, DTX3L, DUSP1, DYNLT1, ECHDC1, EEF2, EFR3A, EGR1, EIF1, EIF2AK2, EIF4A2, EIF5A, ELF1, EMB, EMC3, ENO1, EPHB2, EPSTI1, ERP29, ETV6, ETV7, EVA1A, EXOC3L4, FADS2, FAM111A, FARP2, FBXO6, FCHSD2, FDCSP, FGF2, FHL1, FKBP1A, FOS, FOSB, FST, GADD45B, GBP1, GBP2, GBP3, GBP4, GBP5, GJA4, GLIPR2, GMPPA, GMPR, GPATCH2, GRAMD2B, GSDMD, GSTO1, GTPBP1, GUCY1A1, GUCY1B1, GUK1, HAPLN3, HDGF, HELZ2, HERC5, HERPUD1, HIVEP1, HLA-A, HLA-B, HLA-C, HLA-DMA, HLA-DOB, HLA-DPA1, HLA-DPB1, HLA-DQA1, HLA-DRA, HLA-DRB1, HLA-E, HLA-F, HNRNPR, HPGD, ID3, ID4, IDE, IDO1, IFI27, IFI35, IFI44, IFI44L, IFI6, IFIH1, IFIT1, IFIT2, IFIT3, IFITM1, IFITM3, IFNGR1, IFT52, IGFBP3, IL15, IL15RA, IL18BP, IL32, IL4I1, IL6ST, IMP3, IRF2, IRF7, ISCU, ISG15, ISG20, JAK2, JUNB, KIAA0040, KIAA1143, KPNA2, LAMB3, LAP3, LEPROT, LITAF, LPAR1, LRATD1, LY6E, MANF, MARCKS, MCUB, MICALL2, MLKL, MMP2, MR1, MRPL46, MT-ND2, MT2A, MTA1, MX1, MYL6, NBN, NDUFA3, NDUFA9, NFKB1, NFKBIZ, NINJ1, NMI, NOC2L, NOL10, NPFFR1, NRDC, NSMCE4A, NT5C3A, NTAN1, NUB1, NXT2, OAS1, OAS3, ODF2L, OGFR, OGFRL1, OTUD4, P2RX2, P4HA2, PAICS, PARP12, PARP14, PARP9, PCGF5, PDGFRB, PDIA6, PDK4, PDLIM3, PHC3, PLAAT4, PLD3, PLEKHO1, PLPP1, PLSCR1, PLXNC1, PML, PMP22, PNPT1, PPA1, PPP1R14A, PPP1R15A, PROCR, PSENEN, PSMA2, PSMA3, PSMA4, PSMB10, PSMB8, PSMB9, PSME1, PSME2, PTGDS, PTMA, PTPMT1, PUF60, RAB10, RAB13, RAB28, RALB, RAMP3, RARRES1, RBCK1, RBM5, RBX1, RCN1, RCSD1, REEP3, RERG, RGL1, RIF1, RIGI, RNF114, RNF19A, RNF213, RPS19, S100A11, S100A4, SAMD9, SAMD9L, SCML1, SECTM1, SEMA3D, SEPHS1, SHISA3, SLC25A28, SLC25A4, SLC30A7, SLCO3A1, SMAP2, SNRPG, SNX10, SOCS3, SOD2, SP100, SPATC1L, SPIB, SPRY1, SQOR, SRSF3, SSR3, STAT1, STAT2, SUB1, SYNCRIP, TAGLN2, TAP1, TAP2, TAPBP, TCF25, TGM2, THAP12, TIMM10, TIMP1, TIPARP, TIPE3, TLCD1, TM4SF1, TMBIM4, TMEM106B, TMEM140, TMEM150C, TMEM185B, TMSB10, TMX1, TNFAIP2, TNFAIP8, TNFRSF14, TNFRSF18, TNFSF10, TNFSF13B, TOMM22, TPM1, TRAF1, TRIM22, TRIM69, TSHZ1, TUBA1A, TUBB6, TVP23A, TYMP, UBD, UBE2L6, UBE2Z, UBXN6, UIMC1, UQCRFS1, VAMP5, VCAM1, VEGFA, VPS13D, VPS54, WARS1, WWC3, XAF1, XRCC5, XRN1, YWHAB, ZFP36, ZNF267, ZNF326, ZNF580, ZNF641

Column: jem_20250471_tables3.xlsx-ileal_GALT_6_MRC-Gene
Genes (863): A2M, ABCC3, ABCC4, ACER3, ACP1, ACP5, ACTA2, ACTB, ACTN1, ACTR1A, ACVRL1, ADAMDEC1, ADAMTS1, ADAMTSL1, ADGRL2, ADGRL3, ADH1B, ADIRF, ADM, ADRA2A, AFF3, AGL, AGT, AGTRAP, AKAP11, AKAP12, AKR1B1, ALCAM, ALDH1A1, ALDH2, ALDH3A2, ALKAL2, ALKBH7, ANGPTL1, ANKRD29, ANPEP, ANTXR2, ANXA1, ANXA4, ANXA5, ANXA6, AOC3, AOPEP, AP1S2, APCDD1, APLP2, APOC1, APOD, APOE, APOL1, APP, ARHGAP10, ARHGAP15, ARHGAP28, ARHGAP29, ARHGAP42, ARID5B, ARL4C, ARPC1B, ARPC2, ARRDC2, ASB13, ASCC3, ASPN, ATF3, ATOX1, ATP1B1, ATP2B1, ATP5F1B, ATP5F1E, ATP6AP1, ATP6AP2, ATP6V0D1, ATP6V1G1, ATP8A2, AXL, BACE2, BAMBI, BAZ1A, BBLN, BDKRB2, BEX3, BEX4, BIRC3, BMP1, BMP2, BMP2K, BMP4, BMP5, BMP7, BNC2, BNIP3, BSG, BTBD3, BTG1, C11orf58, C12orf75, C16orf89, C19orf53, C1QTNF3, C1R, C1S, C1orf54, C2, C3, C7, CADM3, CALR, CALU, CAMTA1, CAPG, CAPZB, CARD16, CARHSP1, CAV1, CAV2, CCDC107, CCDC68, CCDC80, CCL11, CCL19, CCL2, CCL21, CCN1, CCND1, CCND3, CD151, CD164, CD24, CD46, CD59, CD63, CD9, CDC37L1, CDC42EP2, CDC42EP3, CDC50A, CDH11, CDH13, CDKN1C, CEBPB, CELF2, CENPW, CES1, CFD, CFH, CFHR1, CFI, CFL1, CHCHD10, CHI3L1, CHIC2, CHL1, CHMP5, CHP1, CHRDL1, CIBAR1, CILK1, CIRBP, CISD1, CITED4, CLEC2B, CLIC1, CLSTN2, CLU, CMIP, CMTM6, CNN3, CNTN1, COL11A1, COL14A1, COL18A1, COL1A1, COL1A2, COL23A1, COL3A1, COL4A1, COL4A2, COL5A1, COL6A1, COL6A2, COL6A3, COQ8A, COX5A, CP, CPE, CPED1, CPM, CR1L, CREG1, CRIP1, CRISPLD2, CRMP1, CRYAB, CRYBG3, CSRP1, CSRP2, CST1, CST3, CSTB, CTDSPL, CTSA, CTSB, CTSH, CTSK, CTSS, CTSZ, CUTC, CXCL1, CXCL12, CXCL14, CXCL2, CXCL6, CXCR4, CYGB, CYP27A1, DAAM1, DAB2, DAP, DCLK1, DCN, DDAH2, DDHD1, DDIT4, DEPP1, DIAPH2, DIO2, DKK3, DLL1, DMKN, DNAJB1, DNAJB4, DNAJC15, DNAJC3, DNPH1, DOC2B, DPT, DSP, DUSP1, DYNC1I2, DYNLL1, DYNLT1, DYNLT3, ECE1, ECM1, EDEM2, EDIL3, EDNRB, EFEMP2, EFNA5, EGFL6, EGLN3, EGR1, EIF3E, EIF4A2, EIF4E2, EIF4G2, EIF5A, ELOB, EMB, EMC7, EMID1, EMILIN1, EMP2, ENC1, ENHO, EPAS1, EPCIP, EPHA3, EPHB6, EPSTI1, ETS2, EZR, F10, F2R, F3, FABP4, FABP5, FAIM2, FAM107A, FAM13A, FAM13C, FAM162A, FAM20C, FARP1, FAT1, FBLIM1, FBLN1, FBXO21, FBXO32, FBXO6, FDCSP, FERMT2, FGF2, FGF7, FHL1, FHL2, FIBIN, FIP1L1, FKBP1A, FKBP2, FKBP5, FLRT2, FNDC1, FOS, FOSB, FOXF1, FOXF2, FOXL1, FRMD6, FRY, FRZB, FSTL1, FTH1, FTL, FXYD1, FXYD5, FXYD6, FZD7, GADD45B, GADD45G, GAPDH, GASK1B, GATA3, GATM, GBP1, GCLC, GDE1, GEM, GFOD1, GFRA1, GGT5, GJA1, GLI3, GLIPR2, GLUL, GMFG, GNA11, GNAI1, GNAS, GNG11, GPC1, GPNMB, GPSM3, GPX4, GRAMD2B, GRB2, GREM1, GRIA4, GRK5, GRN, GSTM5, GSTO1, GUCY1A1, GUCY1B1, GUK1, GUSB, GYPC, H2AX, H3-3A, HACD4, HEG1, HEXA, HIF3A, HINT1, HLA-A, HLA-C, HLA-DPB1, HLA-DRB1, HLA-E, HMCN2, HMGB1, HMGN3, HPGD, HSP90B1, HSPB6, HSPB8, HTATIP2, HYAL2, ID1, ID2, ID4, IDO1, IER2, IER3IP1, IFI27L2, IFITM3, IFNGR1, IFRD1, IGFBP3, IGFBP4, IGFBP5, IGFBP6, IGFBP7, IKBIP, IL10RB, IL11RA, IL15, IL1R1, IL32, IL33, IL34, IL3RA, IL4I1, ILK, IMPDH2, INHBA, INTS6, ISCU, ISG15, ISOC1, ITGA11, ITGA5, ITGAV, ITGB1, ITGB8, ITIH5, ITM2A, ITM2B, ITM2C, ITPR2, ITPRID2, JUN, KANK1, KCTD12, KCTD9, KIAA1217, KLF2, KLF6, KREMEN1, KRT17, KRT18, KRT8, LAMA4, LAMA5, LAMB1, LAMC1, LDHA, LEPROT, LGALS1, LGALS3, LGALS3BP, LHFPL6, LIMCH1, LIMS1, LMNA, LMO4, LNPEP, LOX, LOXL1, LOXL2, LPAR1, LRPAP1, LRRN3, LSAMP, LTBP1, LTBP2, LUM, LUZP1, LY6E, MAFB, MAFF, MANF, MAOB, MAP1LC3A, MARCKS, MASP1, MATN2, MAZ, MCTP2, MDK, MEIS1, MEIS2, MFAP2, MFAP4, MFGE8, MGLL, MICAL2, MICOS10, MID1, MIER1, MITF, MKKS, MMD, MMP11, MMP2, MMP23B, MOB1B, MOXD1, MPG, MPST, MTHFD2, MUSK, MVP, MXD4, MXRA5, MXRA8, MYCBP2, MYDGF, MYH9, MYL12A, MYL12B, MYL9, MYLIP, MYO1C, NBL1, NCAM1, NCK1, NDRG2, NDUFA13, NDUFB11, NDUFB4, NDUFC2, NECAP2, NES, NET1, NFE2L2, NFE2L3, NFIA, NFIB, NFIL3, NFKBIA, NFKBIZ, NICOL1, NID1, NINJ1, NLRP1, NOP53, NPB, NPNT, NR2F2, NRG1, NRP1, NSG1, NUCB2, NUCKS1, NXN, OAF, OPTN, OS9, OSBPL1A, OSBPL8, OSTC, OTULINL, P4HB, PABPC1, PALLD, PAM, PAPPA, PAXX, PBXIP1, PCDH11X, PCDH18, PCDH7, PCOLCE, PDE4DIP, PDGFC, PDGFD, PDGFRA, PDIA3, PDIA4, PDIA5, PDIA6, PDLIM3, PDLIM5, PDPN, PELO, PERP, PFN1, PGM1, PHACTR2, PHF19, PHLDB1, PHLDB2, PID1, PIEZO2, PIGK, PIK3IP1, PIM3, PITX1, PKIG, PKM, PKP2, PLAAT4, PLAC9, PLAT, PLAU, PLBD1, PLEKHA5, PLEKHF1, PLPP3, PLXDC1, PMAIP1, PMEPA1, PNRC1, POLR2L, POSTN, PPIA, PPIB, PPIC, PPP1R14A, PPP1R14B, PPP1R15A, PPP1R2, PRDM1, PRDX2, PRELP, PREX2, PRKAR2B, PROCR, PRPS2, PRXL2A, PSD3, PSIP1, PSMA1, PSMA2, PSMA5, PSMA7, PSMB1, PSMB5, PSMD8, PTCH1, PTEN, PTGDR2, PTGDS, PTGER1, PTGER2, PTGER3, PTGFR, PTMA, PTN, PTP4A3, PTPRD, PTPRE, PTS, PTTG1IP, PXDN, PYCARD, QPRT, RAB2A, RAB34, RAB5C, RAB8B, RABAC1, RAD50, RAI2, RAMP3, RARRES1, RARRES2, RASL11A, RBM3, RBMS3, RBP1, RBX1, RCN2, RCSD1, RERG, RFLNB, RGMA, RGS10, RGS2, RGS3, RGS7BP, RHOA, RHOB, RND3, RNF146, RNF150, RNF207, RNF216, RPL10A, RPL13A, RPL21, RPL22, RPL23, RPL23A, RPL27A, RPL31, RPL36AL, RPL37A, RPL38, RPL7, RPLP0, RPLP2, RPS17, RPS20, RPS23, RPS25, RPS26, RPS27L, RPS8, RRAD, RRBP1, RSBN1L, RSPO2, RSPO3, RTF1, RTN3, RUNX1, S100A10, S100A11, S100A13, S100A3, S100A4, SAA1, SAA2, SAMHD1, SAV1, SCARA5, SCN7A, SCPEP1, SDC2, SEC11A, SEMA3E, SEMA4D, SEPTIN11, SERPINB1, SERPINB6, SERPINE2, SERPINF1, SERPINH1, SGCA, SGCB, SH3BP5, SHISA3, SKAP2, SLA, SLC25A37, SLC25A48, SLC38A2, SLC3A2, SLC7A7, SLIT3, SLITRK6, SMARCA2, SMARCD2, SMIM3, SMOC2, SMPDL3A, SMTN, SMYD4, SOCS1, SOCS3, SOD2, SOD3, SORCS2, SOX4, SOX6, SP5, SPARC, SPARCL1, SPCS3, SPIB, SPON2, SPPL2A, SPRY1, SPSB3, SQOR, SRGAP1, SRSF7, SSBP2, SSR2, SSR4, STAT3, STMN1, SULF1, SUMO3, SVEP1, SVIL, SYNE1, SYNPO2, TAC3, TACC1, TAGLN, TAPBP, TAX1BP1, TBC1D2B, TBCB, TBX2, TBX3, TDO2, TENT5A, TFPI, TGFBI, TGFBR3, THBD, THBS1, THY1, TIMP1, TIMP3, TM4SF1, TMED1, TMED9, TMEM100, TMEM106C, TMEM119, TMEM132A, TMEM14C, TMEM163, TMEM204, TMEM59, TMEM98, TMEM9B, TMOD3, TMSB10, TMSB4X, TMT1A, TMX3, TNFRSF14, TNFRSF1A, TNFRSF4, TNFSF10, TNFSF11, TNFSF13B, TNFSF15, TNIP2, TNS3, TNXB, TP53I3, TP53INP1, TPD52L1, TRIP12, TRPA1, TSC22D1, TSC22D3, TSLP, TSPAN11, TSPAN33, TSPAN4, TSPAN8, TSTD1, TTLL7, TUBA1C, TUSC3, TWIST1, TXNIP, TXNL1, TYMP, USF3, USP53, UXS1, VAMP5, VAPA, VCAN, VEGFC, VGLL4, VIPR2, VKORC1, VWA1, VWA5A, VWC2, WARS1, WFDC1, WLS, WNT2B, WNT5B, WWP1, ZBTB16, ZBTB20, ZEB1, ZEB2, ZFP36, ZFP36L2

Column: jem_20250471_tables3.xlsx-large_int_SM-ILF_1_TRC-Gene
Genes (127): ABI3BP, ADAMTS1, ADH1B, ALDH1A3, ANGPTL7, ANXA1, APOC1, APOE, ARHGAP15, ATF3, ATP2B1, BMP2K, BMP3, BTG1, BTG2, C11orf96, C3, C7, CCDC80, CCL11, CCL19, CCL21, CCN1, CCNL1, CD24, CD74, CD81, CD9, CFD, CFH, CLU, CNTN4, COL4A4, COTL1, CST3, CTSC, CTSK, CTSS, CXCL13, CXCL14, CXCL2, DNAJB1, DUSP6, EDIL3, EGR1, EIF1, EPCIP, EPSTI1, FABP5, FDCSP, FOS, FOSB, GADD45B, GBP1, GBP4, H3-3B, HERPUD1, HES4, HEXIM1, HLA-DRB1, HPGD, HSPA1A, HSPA1B, ID1, ID2, ID4, IER2, IER3, IER5L, IFI27, IFIT2, IFITM1, IFRD1, IGFBP3, IGFBP6, IL11RA, IL32, ISG15, ITIH5, JUN, JUNB, LXN, MAFB, MAFF, MAP1LC3A, MCL1, MGP, MMP2, MTHFD2, MYC, NDRG2, NFKBIZ, NOTCH3, NPC2, NR1H4, PARM1, PARP14, PITX1, PLAAT4, PLK2, PLXDC1, PROCR, PSMB9, PSME2, PTGDS, PTGES, RARRES1, RGS16, S100A10, S100A11, S100A6, SAT1, SLC2A3, SOCS3, SOD3, SOX4, SRSF7, STAT1, TAGLN, THBS1, TIMP3, TMEM119, TSC22D1, TUBB4B, VCAM1, WARS1, ZFP36

Column: jem_20250471_tables3.xlsx-large_int_SM-ILF_2_TBRC-Gene
Genes (152): A2M, A4GALT, ABCA8, ABI3BP, ACKR1, ACTN1, ADAMDEC1, ADAMTS1, ADH1B, ADM, ADRA2A, AKAP12, ANGPT1, ANGPTL7, APOC1, APOE, ARHGAP15, BMP2K, BMP3, BTG1, BTG2, C11orf96, C3, C7, CACNA2D1, CCDC80, CCL19, CCL2, CCN2, CCNL1, CD24, CD74, CFD, CFH, CFHR1, CHODL, CLIP3, CLU, CNTN4, COL1A1, COL3A1, COL4A4, COTL1, CP, CPE, CRISPLD2, CSRP2, CTSC, CXCL12, CXCL13, CXCL14, CYP7B1, DEPP1, DES, DNAJB1, DNAJC7, DSP, DUSP2, DUSP6, EFEMP1, EGR1, ENC1, EPCIP, EPHX1, FAM13C, FAM171B, FBLN1, FDCSP, FGD6, FOSB, GEM, GGT5, GLUL, GPC6, GPNMB, GYPC, HES4, HINT1, HLA-B, HPGD, HSPB1, ID2, ID4, IER2, IFRD1, IGF1, IGFBP3, IGFBP5, IL11RA, IRF1, ITGA8, ITIH5, ITM2A, LAMA4, LGALS3, LHFPL6, LSP1, LXN, MAFB, MAP1LC3A, MGP, MT-ND3, MT-ND4L, MT-ND6, MTHFD2, MYLK, NDRG2, NEGR1, NOTCH3, NPB, NPC2, OLFM1, PAXBP1, PDLIM3, PDLIM5, PEBP4, PLAC9, PLK2, PLXDC1, PMP22, PPP1R12B, PROS1, PTGDS, PTGES, RAMP2, RARRES1, RARRES2, RASL11B, RCAN2, RGS2, RPL27A, RPL7A, RPS10, S100A4, SELENOP, SOCS1, SOX4, SPARCL1, SPATS2L, SRSF7, TAGLN, TCF21, TDO2, TFPI, THBS1, TMEM14C, TMEM150C, TNS3, TPD52L1, ZBTB16, ZEB2, ZNF804A

Column: jem_20250471_tables3.xlsx-large_int_SM-ILF_3_SED-Gene
Genes (223): A2M, ABCA10, ABCA8, ADAM28, ADAMDEC1, ADAMTS1, ADAMTSL1, ADH1B, ADIRF, ADM, AEBP1, ALDH1A3, ANGPTL7, ANKRD29, ANXA1, ANXA5, APOC1, APOE, ATF3, BHLHE40, BMP4, BTG1, BTG2, C1S, C3, CALM2, CARD16, CAV1, CCL11, CCL19, CCL21, CCN1, CCNL1, CD81, CD9, CDKN1A, CEBPD, CFD, CFHR1, CLMP, CLU, CNRIP1, COL15A1, COL1A1, COL1A2, COL3A1, COL4A4, COL6A1, COL6A2, COL6A3, CPE, CPM, CRYBG3, CST3, CTSK, CXCL13, CXCL14, CXCL2, CXCL3, CYB5R3, CYGB, DAAM1, DCN, DDX5, DEPP1, DHRS3, DKK3, DNAJA1, DNAJB1, DUSP1, DUSP6, ECM1, EDIL3, EFEMP1, EGR1, EIF1, ELN, EMP2, EMP3, EPB41L2, EPHX1, FABP5, FADS1, FADS2, FBLN1, FDCSP, FHL1, FHL2, FOS, FOSB, FRZB, FSTL1, FXYD1, FXYD5, GADD45B, GASK1B, GBP1, GPNMB, GSN, HCFC1R1, HERPUD1, HEXIM1, HSP90AA1, HSPA1A, HSPA1B, HSPA2, HSPA5, HSPB6, ID2, ID4, IER2, IER3, IER5L, IFI27, IFRD1, IGF1, IGFBP5, IGFBP6, IRF1, ITGB1, ITIH5, ITM2A, ITM2B, JUN, JUNB, JUND, KHDRBS3, KITLG, KLF4, LAMB1, LAP3, LGALS1, LGALS3, LGALS3BP, LSP1, LTBP4, MAFB, MAFF, MAP1LC3A, MATN2, MCL1, MMP2, MT1E, MXRA5, MXRA7, MYC, NCOA7, NFKBIA, NFKBIZ, NNMT, NR1H4, OGN, PAM, PARM1, PCDH7, PDE5A, PDLIM1, PDZRN3, PGF, PITX1, PKP2, PLAC9, PLK2, PLTP, PMP22, PPDPF, PPIC, PPP1R10, PPP1R15A, PROCR, PTCH1, PTGDS, PTGER2, PTN, PTPRD, RAMP3, RCAN2, RGS16, RRAD, S100A10, S100A11, S100A4, S100A6, SAMHD1, SAT1, SELENOP, SERPINF1, SERPING1, SERTAD1, SFRP1, SLIT3, SNAI2, SOCS3, SOD2, SOD3, SOX4, SPON2, SPRY1, SRPX, SRSF7, TAC3, TCF21, TENT5A, TFPI, THBS1, THY1, TIMP3, TMEM119, TMEM9, TMEM98, TNXB, TPD52L1, TSC22D1, TSC22D3, TSPAN4, TUBA1A, TUBB4B, TUSC3, UBE2S, VCAN, VEGFA, VMP1, WNT2B

Column: jem_20250471_tables3.xlsx-large_int_SM-ILF_4_FDC-Gene
Genes (602): A2M, A4GALT, ABCA8, ABCC3, ABCC4, ACHE, ACKR1, ACSL3, ACTB, ACTN1, ADAM12, ADAMDEC1, ADAMTS1, ADAMTS9, ADGRG2, ADH1B, ADH5, ADM2, AFDN, AGTRAP, AKAP12, ALDH1A3, ALPK2, ANGPT1, ANGPTL1, ANGPTL4, ANKRD29, ANKRD65, ANO9, ANXA2, ANXA7, APOC1, APOE, APPL1, ARGLU1, ARHGAP15, ARHGAP26, ARHGEF10, ARID5B, ARL6IP5, ARPC1B, ARPC3, ATF3, ATF5, ATP2B1, ATP5F1E, ATP5MC1, ATP6V1E1, BAD, BCL2A1, BEND5, BEX5, BGN, BHLHE40, BIRC3, BMP2K, BMP3, BMP7, BTG1, BTG2, BTN2A2, C11orf96, C1QTNF1, C7, CACNA2D1, CALHM6, CALM2, CAPNS1, CBR1, CCDC107, CCDC68, CCDC80, CCL19, CCL2, CCL21, CCN1, CCND2, CCNL1, CD14, CD24, CD47, CD55, CD74, CD81, CD82, CD9, CDC42EP4, CDK2AP2, CDKN1A, CEBPD, CEP131, CFH, CFHR1, CFL1, CFLAR, CGNL1, CHL1, CHN1, CHRDL2, CHRNA3, CLN5, CLPTM1, CLU, CNTN4, COA1, COL14A1, COL3A1, COL4A4, COLEC12, COTL1, CP, CR1, CR1L, CR2, CRELD2, CRIP1, CRIP2, CRISPLD2, CSF2RB, CSRP2, CST3, CST6, CSTA, CTSC, CTSH, CTSS, CTSZ, CXCL12, CXCL13, CXCL14, CXCL2, CXCR4, CYBA, CYBRD1, CYP27A1, CYP7B1, DAPP1, DBI, DDIT4, DDOST, DES, DIAPH2, DLC1, DLG2, DMRTA1, DNAJB1, DNAJC15, DNAJC3, DNAJC7, DNASE2, DNPH1, DOCK10, DRAM1, DSP, DST, DTD1, DUSP1, DZIP1, ECRG4, EDNRB, EEF1D, EFEMP1, EFHD2, EGR1, EIF1, EIF3E, EIF5A, EMB, ENO1, EPAS1, EPCIP, EPHX1, EPHX2, ERICH1, ERRFI1, EXOC3L4, EZR, F3, FADS2, FAIM2, FAM114A1, FAM13A, FAM13C, FAM151A, FAM171B, FBLN1, FBLN2, FBN1, FBXW5, FDCSP, FDFT1, FGD6, FGF7, FILIP1L, FKBP1A, FKBP2, FLNA, FMNL2, FMOD, FN1, FOS, FOSB, FRZB, FSCN1, FTL, FUT4, G0S2, GADD45B, GADD45G, GALNS, GALNT18, GAS1, GEM, GJA4, GLT8D2, GNAI2, GNAL, GNAQ, GNG11, GNG2, GP1BA, GPC6, GPNMB, GPX1, GPX3, GREM1, GSTM3, GSTM5, GSTP1, GUCY1A1, GUCY1B1, GULP1, H2AJ, H3-3B, HDGF, HERC5, HES4, HEXIM1, HIF1A, HINT1, HIPK2, HMGN1, HMGN3, HPCAL1, HPGD, HSBP1, HSP90B1, ICA1, ICAM2, ID2, ID4, IER2, IFNGR1, IFNGR2, IFRD1, IGFBP3, IGFBP5, IL11RA, IL1R1, IL4I1, IL4R, IL6ST, IL7, ILK, IMP3, INHBA, INPP4A, INTS6, IPO7, ISOC1, ITGA8, ITGB1, ITIH5, ITM2A, ITM2C, JAK2, JUN, JUNB, KAT7, KCTD12, KEL, KHDRBS1, KIAA0930, KIAA1217, KLF13, KTN1, LAMA4, LAMC1, LAP3, LGI2, LIFR, LITAF, LMAN1, LMOD1, LOXL1, LRP1, LRRC17, LTAP1, LTBP1, LTBP2, LTF, LXN, LY96, MAFF, MAGED2, MAOB, MAP1LC3A, MARCKS, MARCKSL1, MATN2, MBD2, MBNL2, MCL1, MFGE8, MGP, MMD, MMP2, MRPL17, MSN, MT-CO2, MT-ND3, MT-ND4L, MT-ND5, MTHFD2, MTSS1, MVD, MXRA7, MXRA8, MYBPC2, MYC, MYH11, MYL6, MYLIP, MYO1B, MYO6, NAA50, NAMPT, NCBP2, NCEH1, NDRG2, NDUFB3, NDUFB6, NDUFC1, NECAP2, NEGR1, NEK6, NET1, NEXN, NFKB2, NFKBIA, NFKBIZ, NHERF2, NICOL1, NINJ1, NLRP1, NME2, NNMT, NOTCH3, NPB, NPC2, NPDC1, NPPC, NR1H4, NR2F1, NRIP1, NRP1, NUB1, NUCB2, NUPR1, ODC1, OLFM1, OSR2, OTULIN, PACS1, PACSIN2, PAPSS2, PARK7, PARM1, PARP1, PAXBP1, PAXX, PCBD1, PCDH7, PCDHAC2, PDCD10, PDE1B, PDE4DIP, PDIA3, PDIA4, PDK4, PDLIM4, PDPN, PEBP4, PFKFB3, PFN1, PGF, PHACTR2, PHLDA1, PID1, PITPNC1, PKP2, PLAC9, PLAGL1, PLCB4, PLEK, PLEKHH2, PLEKHO1, PLK2, PLS3, PLXDC1, PMEPA1, PMP22, POGLUT1, PPDPF, PPIA, PPID, PPM1G, PPP1R10, PPP1R12B, PPP1R15A, PRDX1, PRELID1, PRKAR2B, PRKDC, PROS1, PRRC2C, PRRX1, PRUNE2, PSAP, PSD3, PSME2, PTGDS, PTGER4, PTGES, PTGES2, PTN, PTPN1, PTPRM, PTTG1IP, PXYLP1, PYCARD, QSOX1, RAB13, RAB9A, RAI14, RAMP1, RAMP2, RAP1B, RARRES1, RARRES2, RASD1, RASL11A, RBM3, RBP5, RCAN2, RCL1, RCN1, RELB, RELL1, RFTN1, RGS2, RGS3, RGS9, RHOA, RHOBTB3, RNF145, RNF19A, ROCK2, RPS19BP1, RRAD, RTN4R, S100A11, S100A13, S100A16, S100A4, S1PR3, SCARA3, SCARA5, SCD5, SCN7A, SDF2L1, SEC11C, SEC61B, SELENBP1, SELENOM, SELENOP, SELENOT, SEMA5A, SERP1, SERPINB1, SERPINB9, SERPINE2, SERTAD1, SETX, SF3B2, SH3BGRL3, SHISA3, SHTN1, SIL1, SLC1A2, SLC2A3, SLC2A6, SLC38A2, SLC40A1, SLCO2A1, SLCO2B1, SMAD2, SNAI2, SNAP91, SOCS1, SOCS3, SOD2, SOS1, SOX8, SPARCL1, SPIB, SPIC, SPINT1, SPPL2A, SQLE, SQSTM1, SRGN, SRSF5, SRSF7, SSBP4, SSR3, SSR4, SSX2IP, STEAP4, STING1, STOM, STXBP6, SYNDIG1, SYNGR2, SYNM, SYT1, TAGLN2, TBC1D12, TCEAL2, TCEAL3, TCF21, TCF4, TCN2, TDO2, TDRP, TENT5A, TFPI, TGM2, THBS1, THY1, TIMP1, TIPE3, TKT, TMED10, TMEM119, TMEM123, TMEM14C, TMEM150C, TMEM163, TMEM178B, TMEM248, TMSB10, TMSB4X, TNFAIP2, TNFAIP3, TNFRSF9, TNFSF13B, TNIP2, TNS3, TOM1L1, TOMM5, TPD52L1, TPM1, TRAF3, TRIM44, TSC22D1, TSPAN15, TUBA1C, TUBB2B, TULP4, TYMP, UBD, UBTF, UCK2, UQCR11, USP46, VCAM1, VEZT, VIM, VWA1, WBP11, WEE1, WWP1, YBX3, YWHAQ, YWHAZ, ZBTB16, ZEB1, ZFAND6, ZFP36, ZFP36L2, ZYX

Column: jem_20250471_tables3.xlsx-large_int_SM-ILF_5_CXCL10-Gene
Genes (365): ABCA8, ACKR1, ACO1, ACSL3, ADAMDEC1, ADAMTS1, ADAR, ADGRE5, ADH1B, ADIRF, ADM, AFAP1, AGTRAP, ALDH1A3, ALPK1, APCDD1, APOBEC3G, APOL1, APOL2, APOL3, APOL4, APOL6, ARHGAP10, ARHGAP15, ATOX1, ATP5IF1, ATP6V0D1, B2M, BAZ1A, BHLHE40, BIRC3, BLVRA, BMP4, BST2, BTN2A2, BTN3A2, C11orf96, C16orf89, C19orf12, C2, C5orf15, C7, CALCOCO2, CALHM6, CASP1, CAVIN1, CCDC80, CCL19, CCL2, CCL21, CCL5, CCN1, CCND3, CD40, CD47, CD74, CDC37L1, CEBPD, CFB, CIMAP1B, CIRBP, CLPTM1, CLU, CNRIP1, CNTN4, COL14A1, COL1A2, COL6A3, COX7A2L, CP, CRYAB, CTSC, CTSS, CXCL10, CXCL11, CXCL12, CXCL13, CXCL14, CXCL9, DBI, DCN, DDAH2, DDIT4, DDX60, DERL1, DES, DNAJA1, DNAJB1, DPT, DRAM1, DRAP1, DTX3L, DYNLT1, EFHD2, EGFLAM, EGR1, EHD1, EIF2AK2, EIF3E, EIF4A2, EIF5A, EMB, EPSTI1, ERRFI1, ETV7, EXOC3L4, FAIM2, FAM13C, FBLN1, FDCSP, FGF7, FGL2, FHL1, FIGN, FILIP1L, FKBP1A, FOS, FOSB, FSTL3, FTL, GBP1, GBP2, GBP3, GBP4, GEM, GJA4, GLIPR2, GLT8D2, GP1BA, GPX3, GREM1, GRIA4, GSDMD, GSTM1, GSTM5, GSTO1, GULP1, H3-3B, HAPLN3, HAS2, HERC5, HERPUD1, HLA-A, HLA-B, HLA-C, HLA-DMA, HLA-DMB, HLA-DPA1, HLA-DPB1, HLA-DQA1, HLA-DQB1, HLA-DRA, HLA-DRB1, HLA-E, HLA-F, HM13, HPGD, HSP90B1, HSPA2, HSPA5, HSPB6, ICAM1, ID4, IDO1, IER3, IFI16, IFI27, IFI35, IFI44, IFI44L, IFI6, IFIH1, IFIT1, IFIT2, IFIT3, IFITM1, IFITM3, IGBP1, IGF1, IGFBP3, IGFBP7, IL11RA, IL15, IL15RA, IL18BP, IL32, IL3RA, IL4I1, IRF1, IRF2, IRF7, IRF8, ISG15, ITGA8, ITPR1, JAK2, JUN, JUNB, KCNE4, KITLG, LAP3, LGALS3, LGALS3BP, LGI2, LITAF, LMO4, LRRN3, LSP1, LUM, LY6E, MAGED2, MANF, MAP1LC3A, MARCKS, MARCKSL1, MDK, MFAP4, MGP, MPZL1, MT2A, MX1, MX2, MYDGF, NBN, NCOA7, NFE2L3, NFKB1, NINJ1, NME2, NMI, NOP53, NR2F1, NRIP1, NRP1, NSMCE4A, NUB1, OAS1, OAS2, OAS3, OPTN, OSR2, PALLD, PARP14, PARP9, PCGF5, PCYOX1, PDGFRA, PDIA3, PDIA6, PDK4, PFN1, PIK3R1, PLAAT4, PLEKHO1, PLPP1, PLSCR1, PML, PMP22, POPDC2, PPA1, PRELP, PSMA2, PSMA3, PSMA4, PSMB10, PSMB3, PSMB8, PSMB9, PSME1, PSME2, PTMA, PTPN1, PYCARD, RAB13, RALGDS, RAMP3, RARRES1, RASL11A, RBCK1, RCAN2, RCN1, RELB, RERG, RFTN1, RGS2, RHOB, RIGI, RNF114, RNF19A, RNF213, RPL13A, RPL31, RPS20, RPS26, RRAD, RSAD2, RSL24D1, S100A11, S100A4, SAMD9L, SAMHD1, SAT2, SCML1, SCN7A, SEC61B, SELENOP, SERPING1, SESN3, SF3B2, SLC2A3, SLC38A2, SLC40A1, SLC8A1, SMAP2, SNAI2, SNTB2, SOD2, SP100, SPPL2A, SSTR2, STAT1, STAT2, STAT3, SUB1, TAGLN2, TAP1, TAP2, TAPBP, THBS1, THY1, TIMP1, TLCD1, TMEM140, TMEM47, TMSB10, TNC, TNFAIP2, TNFAIP3, TNFRSF14, TNFSF10, TPD52L1, TPM1, TRAFD1, TRIM22, TRIM56, TRIM69, TSC22D1, TSC22D3, TUBA1B, TYMP, UBD, UBE2L6, UBE2Z, USP15, USP18, VAMP5, VCAM1, WARS1, XAF1, XRN1, ZC3HAV1, ZFAND5, ZFP36, ZNF106, ZNF267
